Paper: PMC12702849
Gene lists read by software from the paper's tables and supplementary files (Rummagene). Names were converted to human gene symbols, whatever the organism studied; row order is not kept.

Column: DataSheet1.csv--UCSC_Reference_Gene
Genes (53): HMBS, RNF39, ENPP6, MYH14, AGAP1, CALCA, CATSPERT, ADORA1, TRAM1L1, PEBP4, KCNE4, DUSP22, TNXB, ARHGAP35, SEMA4B, ITM2C, PCDH9, HS3ST1, GALNT7, SDR42E1, HPGD, SYNGAP1, EDN2, MUC6, TBXAS1, AGPAT4, PGLYRP2, GPR35, SOX30, MYO1C, CCDC152, NPAS4, DIP2C, TUBGCP5, PRSS50, PCTP, TMEM63C, JPH4, RUNX1, PCMT1, RAP1A, CSNK1G3, PON1, RASSF1, ANXA2R, PLD6, MCCC1, LOC728392, TRAF3, UBE2U, ABR, TNNT1, IQSEC3
